Source: Rummagene, which extracts columns of genes from supplementary tables. Genes are given as human symbols even where the study used another organism, and not in the table's order.

Genes (2054): AAAS, AADACL3, ABAT, ABCD1, ABCD4, ABHD13, ABHD16A, ABHD16B, ABHD5, ABTB3, ACAA1, ACADM, ACADSB, ACBD3, ACBD6, ACIN1, ACLY, ACO1, ACOT4, ACOX1, ACP1, ACSL1, ACTG2, ACTL6A, ACTN1, ACTR8, ADAM32, ADAMTS1, ADAMTS10, ADAP2, ADCK5, ADD1, ADGB, ADGRB2, ADGRE3, ADGRE5, ADGRF5, ADI1, ADK, ADM5, AFF3, AFTPH, AGAP2, AGER, AGGF1, AGMO, AGPAT4, AGPAT5, AGRN, AHCYL2, AHDC1, AIDA, AIFM2, AIMP1, AJAP1, AK1, AK2, AK3, AKAP13, AKAP17A, AKIP1, AKIRIN1, ALAS1, ALDH1B1, ALDH7A1, ALDH9A1, ALG1, ALG14, ALG8, ALK, ALKBH7, ALOX15, ALPL, AMBRA1, AMZ2, ANAPC5, ANGPTL4, ANKEF1, ANKRD13A, ANKRD13D, ANKRD17, ANKRD28, ANKRD45, ANKRD46, ANKRD6, ANKRD65, ANKRD9, ANOS1, ANP32B, ANPEP, ANXA6, AOC1, AP1AR, AP1G2, AP2B1, AP3B1, AP3M1, AP4E1, AP4M1, AP5B1, APBA1, APBB3, APLP1, APOLD1, APPL2, AQP3, ARCN1, ARHGAP15, ARHGAP32, ARHGAP39, ARHGAP9, ARHGEF16, ARHGEF2, ARHGEF40, ARID3B, ARIH1, ARK2C, ARL14EP, ARL14EPL, ARL5C, ARL8B, ARMC5, ARNT, ARNT2, ARRDC4, ARSJ, ART1, ASAP3, ASB3, ASIC1, ASIP, ASMT, ASNSD1, ASPN, ASTE1, ATF2, ATG101, ATG16L1, ATG4C, ATG5, ATP1A1, ATP2A1, ATP2C1, ATP5F1C, ATP5MG, ATP5PB, ATP6V0E2, ATP6V1E2, ATP8B2, ATP8B3, ATP8B4, ATPAF1, ATPAF2, ATPSCKMT, ATXN1, ATXN2, ATXN7L1, ATXN7L2, AVL9, B3GALNT2, B4GALT1, B4GALT2, B4GALT3, BABAM2, BAHD1, BCAP29, BCAS2, BCAS4, BCL2L10, BCL2L11, BCL2L13, BCL7C, BCORL1, BDH1, BDKRB1, BEAN1, BECN1, BET1, BIN2, BLOC1S6, BLTP3A, BLTP3B, BMF, BMPR2, BNIP3L, BOC, BOD1L1, BOLL, BORCS6, BORCS8, BRICD5, BRSK1, BRSK2, BRWD1, BTBD7, BTBD8, BTF3, BTF3L4, BUD13, BUD31, BYSL, C1QTNF1, C1QTNF3, C2CD3, C2CD5, C5AR2, CA9, CACNA1B, CACTIN, CALD1, CALML4, CAMK1D, CAMK2G, CAND1, CANT1, CANX, CAP2, CAPN1, CAPNS1, CARD11, CARD19, CARF, CARMIL1, CARMIL3, CARS1, CASKIN1, CASP1, CATSPERQ, CBFA2T2, CBR1, CBX5, CBX6, CBY1, CCDC102A, CCDC116, CCDC137, CCDC158, CCDC166, CCDC190, CCDC32, CCDC43, CCDC51, CCDC57, CCDC62, CCDC85B, CCDC85C, CCDC88B, CCDC9, CCDC97, CCER2, CCHCR1, CCKBR, CCL16, CCL26, CCL8, CCN2, CCN5, CCND3, CCNE2, CCNQ, CCPG1, CCR1, CCR3, CCR4, CCR6, CCR7, CCS, CD109, CD248, CD276, CD300A, CD36, CD3G, CD4, CD58, CD6, CD74, CD8A, CD8B, CDAN1, CDC42EP2, CDCA7, CDH17, CDK14, CDK2, CDK3, CDK5RAP3, CDKL1, CDKL5, CDKN1A, CDKN2D, CDKN3, CDV3, CEACAM1, CEBPZOS, CENPS, CENPT, CENPU, CEP126, CEP128, CEP131, CEP192, CEP43, CEP85, CERS1, CERT1, CETN2, CFAP126, CFAP44, CFD, CGAS, CGREF1, CHCHD1, CHCHD3, CHD2, CHD5, CHD8, CHMP4C, CHMP6, CHRNB4, CHST11, CHST12, CHST2, CHST7, CHST9, CHTOP, CIART, CIB2, CIC, CIDEC, CISH, CKAP5, CKS2, CLDND1, CLEC10A, CLEC11A, CLEC12A, CLEC3B, CLIP2, CLMN, CLPP, CMBL, CMIP, CMTM4, CNOT12, CNOT3, CNOT4, CNOT7, CNR1, CNTF, CNTNAP2, COA7, COG8, COL18A1, COL1A1, COL21A1, COL3A1, COL4A6, COL5A1, COL6A2, COL6A3, COL8A2, COL9A2, COMMD10, COPS8, COPZ2, COQ10A, COQ10B, COX6A1, COX7A1, COXFA4L2, CPLANE1, CPT1B, CPT2, CRB1, CREB3, CREB3L2, CREBBP, CREM, CRIP1, CRK, CRLS1, CRPPA, CRTC1, CRYBB1, CRYBG2, CSAD, CSE1L, CSNK1A1, CSNK2A1, CSNK2A2, CSRNP1, CSRP1, CST3, CTDNEP1, CTH, CTNND2, CTSO, CTXN1, CUL2, CUL5, CUL7, CUTC, CUX1, CWC22, CXCL14, CXCL2, CXCL3, CXCL8, CYB561D2, CYLD, CYP1A1, CYP3A4, DACT3, DAP3, DCAF11, DCAF4, DCAF7, DCBLD2, DCDC1, DCLRE1C, DCN, DCP2, DCUN1D1, DCUN1D4, DDC, DDHD1, DDOST, DDT, DDX24, DDX31, DDX39A, DDX42, DDX6, DECR2, DEDD2, DENND6B, DEPDC5, DET1, DGKG, DHDH, DHRS4, DHRS7B, DHRS9, DHX30, DHX9, DIP2B, DIRAS3, DIXDC1, DLG2, DMAC2L, DMTN, DNAAF1, DNAAF3, DNAJA3, DNAJB13, DNAJB4, DNAJB5, DNAJB9, DNAJC11, DNAJC14, DNAJC15, DNAJC17, DNAJC2, DNAJC21, DNAJC27, DNASE1L3, DNLZ, DNM3, DOC2B, DOCK10, DOCK3, DOCK5, DOLK, DPEP2, DPF3, DPH3, DPH7, DPP4, DPY19L1, DPY19L4, DRC2, DRC3, DRC9, DROSHA, DSCC1, DTNBP1, DTX3, DUSP26, DUSP4, DYNC1H1, DYNC2H1, DYNLRB2, DYNLT2B, DZIP1L, EAF1, EBI3, EBP, ECD, ECE2, EED, EEF1A1, EEF1A2, EEFSEC, EFCAB5, EFCAB6, EFCAB8, EFL1, EFNB1, EFR3A, EFR3B, EFS, EFTUD2, EGFL8, EGLN3, EGR1, EHBP1L1, EHD1, EHD4, EIF1B, EIF2A, EIF2D, EIF2S1, EIF2S2, EIF3A, EIF3B, EIF3CL, EIF3F, EIF3M, EIF4A3, EIF4EBP1, EIF4G2, EIF4G3, EIF4H, ELAC1, ELAVL1, ELF2, ELOA, ELP2, ELP5, EMB, EMC10, EMC7, EMD, EML3, EMX2, ENAH, ENGASE, ENPP1, ENTPD2, ENTPD3, EPAS1, EPB41, EPPK1, ERAP1, ERAS, ERCC3, ERCC5, EREG, ERGIC1, ERI2, ERLEC1, ERN1, ERRFI1, ESCO1, ESPN, ESS2, ETF1, ETFBKMT, ETNPPL, EVA1B, EVC2, EXOC5, EXOG, EXOSC10, EXT2, FAAH, FAAP24, FABP4, FABP5, FAF2, FAHD1, FAIM, FAM111B, FAM161B, FAM162B, FAM168B, FAM180A, FAM185A, FAM209A, FAM217B, FAM227B, FAM234A, FAM234B, FAM241B, FAM24A, FAM3C, FAM78B, FANCC, FANCI, FANCL, FAP, FARP2, FAS, FBF1, FBLN1, FBRSL1, FBXL17, FBXO2, FBXO21, FBXO33, FBXW4, FCER2, FCGR2A, FCRL1, FCRL5, FEM1B, FERMT2, FGB, FGF14, FGF18, FGF7, FGFR1OP2, FHIP1A, FHIP1B, FHIP2B, FHIT, FILIP1L, FJX1, FKBP5, FLNA, FLRT3, FMNL2, FN1, FOCAD, FOSB, FOSL1, FOXC1, FOXO3, FRA10AC1, FRAT1, FRMD4A, FRMD6, FUBP1, FUS, FUT7, FUZ, FXN, FXR1, FXR2, FXYD2, FXYD3, FXYD4, FZD5, FZD6, GAA, GADD45A, GAK, GAL3ST3, GALK1, GALNT10, GALNT3, GALNT9, GALT, GAPDHS, GAS2L3, GATAD2A, GBA2, GCAT, GCC1, GCK, GCNA, GDA, GDAP1L1, GDNF, GDPD3, GDPGP1, GEMIN2, GEMIN5, GEMIN8, GEN1, GET1, GGCX, GGT7, GGTA1, GHITM, GIMAP5, GIMAP8, GIT2, GJB2, GKAP1, GLE1, GLI2, GLOD4, GLP1R, GLRX3, GLT8D2, GLUL, GLYR1, GMEB1, GMPR, GNAI3, GNAT1, GNB3, GNPAT, GOLGA3, GOLGA7, GOLM2, GOT1, GPATCH2, GPBP1L1, GPER1, GPN1, GPR135, GPR143, GPR155, GPR156, GPR171, GPR180, GPR183, GPR35, GPR37L1, GPR63, GPRC5A, GPSM2, GPT, GPX4, GPX7, GRAMD1A, GRB2, GREM1, GRIN2C, GRIPAP1, GRSF1, GSC, GSPT1, GSTT2, GTF2E1, GTF2E2, GTF2H2, GTF2H3, GTF2H4, GTF2H5, GTF2I, GTPBP3, GTPBP8, GUCA1A, GUK1, GXYLT2, GYPC, GZF1, H2BC21, H3-3A, HACE1, HACL1, HACL2, HAP1, HAPLN2, HAS1, HAUS2, HAUS3, HAUS8, HBQ1, HDAC11, HDAC3, HDAC8, HDLBP, HECTD1, HELQ, HERC4, HES2, HEXIM1, HGD, HHEX, HIF1AN, HIF3A, HINT1, HINT2, HIP1, HLCS, HLX, HM13, HMG20A, HMGB2, HMGCS1, HMGN5, HMMR, HNRNPLL, HOXA1, HOXA10, HOXA9, HOXC10, HOXD4, HPCAL4, HPS1, HRAS, HS1BP3, HS3ST1, HSBP1L1, HSPA12A, HSPA6, HSPE1, HTR6, HTRA4, HUS1, ICA1L, ICAM1, IDH3B, IDS, IFFO1, IFI35, IFIT2, IFIT3, IFIT5, IFITM1, IFITM2, IFNAR1, IFT54, IFT80, IGDCC4, IGF1R, IGFBP6, IGHMBP2, IL10RA, IL12B, IL12RB1, IL13RA1, IL17B, IL18R1, IL1B, IL1R2, IL20RB, IL23A, IL33, IL6R, ILK, INCA1, INCENP, ING4, INHBA, INKA2, INPPL1, INTS6L, IP6K2, IPO4, IPO9, IQCN, IRAK2, IRF9, ISG15, ISG20, ISLR, ISOC1, ISY1, ITGA2B, ITGA7, ITGB8, ITIH3, ITPKB, ITPRIPL1, IVD, IWS1, JADE2, JMY, JPH2, KANK2, KARS1, KAT14, KAT6B, KAT8, KBTBD2, KBTBD3, KCNA5, KCNB1, KCNC2, KCND3, KCNE4, KCNH3, KCNH8, KCNJ10, KCNK12, KCP, KCTD10, KCTD14, KCTD3, KCTD5, KCTD6, KDELR1, KDELR2, KDM4A, KDM4B, KDM6A, KDM7A, KDM8, KHNYN, KIAA0040, KIAA0753, KIF13A, KIF1C, KIF20B, KIF3C, KL, KLC1, KLHL12, KLHL22, KLHL23, KLHL3, KLHL32, KLK11, KLK12, KLK7, KNOP1, KPNA4, KRR1, KRT19, KRTCAP3, KTN1, LAMB2, LAMP3, LAMTOR4, LARGE1, LARS2, LAT, LBH, LDLRAP1, LEKR1, LETM1, LHFPL2, LHFPL6, LIAS, LIMK2, LIN7B, LIPE, LLGL2, LMAN1, LMBRD1, LMO3, LMX1A, LNX1, LOXL3, LRP12, LRP4, LRPPRC, LRRC25, LRRC28, LRRC55, LRRC69, LRRCC1, LRRK2, LSM5, LST1, LUC7L, LURAP1L, LVRN, LY86, LYPLAL1, LYRM4, LYSMD1, LZTR1, MAFK, MAGED4B, MAGEF1, MAGOHB, MAGT1, MAIP1, MALSU1, MAN1A1, MAOA, MAP1S, MAP3K4, MAP3K7, MAP4K1, MAP4K4, MAPK8IP2, MAPK8IP3, MAPKBP1, MAST3, MAT2A, MATN2, MAVS, MAX, MBD1, MBD2, MBD6, MBNL2, MBOAT2, MCC, MCM3AP, MCM9, MCOLN1, MCRS1, MCTP2, MDP1, MED13, MED15, MED21, MED28, MEF2D, MEFV, MESD, MEST, MET, METAP1, METAP2, METRN, METRNL, METTL1, METTL14, METTL15, METTL25B, MFNG, MFSD2A, MGAT3, MGAT5, MGST2, MGST3, MICAL2, MICU3, MIER3, MIMS2, MINDY2, MIS18A, MLKL, MLLT11, MLST8, MMP16, MMRN2, MOB2, MOGS, MORC2, MORC4, MOSPD1, MOSPD2, MOV10, MPG, MPI, MPIG6B, MROH6, MRPL1, MRPL10, MRPL15, MRPL18, MRPL19, MRPL2, MRPL3, MRPL32, MRPL39, MRPL44, MRPL9, MRPS11, MRPS15, MRPS18A, MRPS18C, MRPS23, MRPS24, MRPS28, MRPS9, MS4A7, MSANTD1, MSH2, MSH3, MSH5, MSL1, MTERF3, MTERF4, MTFP1, MTFR1, MTFR1L, MTG2, MTHFD1L, MTHFD2L, MTHFSD, MTX1, MUSK, MX1, MXD1, MXD4, MXI1, MYBL1, MYCBP2, MYCT1, MYH10, MYL5, MYO15A, MYO15B, MYO9B, MYORG, MYPOP, MZT1, NAA15, NAAA, NABP2, NALF2, NAPEPLD, NATD1, NAXD, NCOR2, NDFIP2, NDNF, NDST2, NDUFA1, NDUFA5, NDUFA6, NDUFA8, NDUFAB1, NDUFAF2, NDUFB1, NDUFB11, NDUFC1, NDUFS1, NEB, NECAB3, NEK11, NEK8, NELFE, NELL2, NEURL1, NFAM1, NFE2, NFIL3, NGDN, NGLY1, NIBAN3, NINJ1, NIPAL2, NIPBL, NIPSNAP2, NLGN1, NLGN4X, NLRC3, NMNAT1, NMRAL1, NMT2, NOC4L, NOG, NOL6, NOP53, NOS1AP, NOS2, NPAS2, NPAT, NPEPL1, NQO1, NQO2, NR4A2, NR4A3, NR6A1, NRG2, NRGN, NRIP2, NRIP3, NRXN1, NSD3, NT5DC1, NT5DC3, NT5E, NTRK3, NTS, NUAK2, NUBPL, NUDC, NUDT16L1, NUDT17, NUDT18, NUMA1, NUP210, NUP210L, NYAP1, OBI1, OCRL, OGFOD1, OLFML2A, OLFML2B, OMA1, OOEP, ORC4, OSCP1, OSER1, OSGEP, OSR2, OTUD6B, OVGP1, OXA1L, P2RX1, P2RX6, P2RY14, P3H2, PABPC1L2A, PABPN1, PACSIN2, PAFAH1B2, PAG1, PAGR1, PAIP2, PALM3, PAM, PAN3, PANX2, PAPPA2, PARD6A, PARL, PARP10, PARP12, PARPBP, PASK, PAX5, PBXIP1, PCBP1, PCCA, PCDH1, PCDH19, PCDHB8, PCID2, PCSK4, PCYT1A, PDCD10, PDCD4, PDE1C, PDE4B, PDE6C, PDE7B, PDIA4, PDPK1, PDRG1, PDSS1, PDXDC1, PDZD4, PECR, PEG10, PELI2, PELP1, PERP, PET117, PEX16, PEX2, PEX5, PGGT1B, PGM2L1, PGRMC1, PGRMC2, PHAX, PHF10, PHF21B, PHF6, PHKG1, PHTF2, PI4K2B, PIGA, PIGM, PIGT, PIH1D1, PIK3C2B, PIK3CB, PIK3IP1, PIK3R5, PIM2, PINX1, PKP4, PLA2G12A, PLAC8, PLCB1, PLCG2, PLD2, PLEK2, PLEKHB1, PLEKHF1, PLEKHH2, PLEKHO1, PLK2, PLN, PLOD3, PLP1, PLRG1, PLXNA4, PLXNB3, PM20D2, PMAIP1, PMF1, PMP2, PMPCB, PMVK, PNPLA6, POGLUT3, POLD1, POLE4, POLK, POLR2G, POLR2K, POLR3H, POU2F2, PPA2, PPARD, PPDPF, PPFIBP2, PPIH, PPIL3, PPM1M, PPP1R10, PPP1R12C, PPP1R14A, PPP1R15A, PPP1R3F, PPP1R9A, PPP2R2C, PPP2R5C, PPP2R5D, PPP4R2, PPP4R3B, PPP6R2, PQBP1, PRAG1, PRDM6, PRDX4, PRELID3A, PREP, PREPL, PRIMPOL, PRKACA, PRKCQ, PRKDC, PRKRA, PRKX, PRMT5, PRP4K, PRPF4, PRPF40A, PRPSAP2, PRR22, PRRC2B, PRRX1, PRSS23, PRSS33, PRSS48, PRTFDC1, PRXL2C, PSD4, PSKH1, PSMA5, PSMB6, PSMB7, PSMC2, PSMC6, PSMD10, PSMD11, PSMD3, PSPH, PSTPIP2, PTCD2, PTDSS1, PTGES2, PTGS1, PTOV1, PTP4A3, PTPMT1, PTPN3, PTPN9, PTPRC, PTPRM, PTPRR, PTPRZ1, PTX3, PYGB, PYM1, QDPR, RAB10, RAB11A, RAB11FIP2, RAB21, RAB24, RAB26, RAB34, RAB3IL1, RAB40B, RAB40C, RAB5B, RAB7B, RABEP2, RABGAP1L, RABIF, RAC3, RAD21, RAD50, RAD51C, RADIL, RAMP1, RANBP2, RAP1GAP2, RARRES1, RASA3, RASAL2, RASD1, RASD2, RASGRP1, RASGRP2, RASGRP4, RASL11A, RASSF8, RBAK, RBBP5, RBM20, RBM24, RBM26, RBM27, RBM34, RBM39, RBM41, RBM43, RBM47, RBM7, RBMS3, RBMX2, RBP1, RBPMS2, RCCD1, RDH11, RDH13, RDX, RECQL5, REM2, REN, RER1, RESF1, RET, RETREG1, REXO1, REXO5, RFK, RFTN2, RFWD3, RFX2, RFX3, RGL1, RGMA, RGS12, RGS6, RHBDF1, RHOBTB1, RHOV, RIC1, RIC8A, RILPL2, RIMBP2, RIN1, RINL, RINT1, RIOX1, RIOX2, RIPOR2, RIPPLY3, RMDN3, RMI1, RNASEK, RNF112, RNF14, RNF149, RNF168, RNF170, RNF180, RNF187, RNF212B, RNF227, RNF5, RNLS, ROBO2, ROCK2, ROR1, RORC, RPAP3, RPGRIP1L, RPIA, RPL10, RPLP2, RPP21, RPP30, RPS29, RPS4Y1, RPUSD3, RRAGD, RRP15, RTCB, RTN4IP1, RTN4R, RTP4, RTRAF, RUFY2, RUNDC3B, RUNX3, RYR3, S100A11, S1PR5, SAG, SALL2, SAMSN1, SAP25, SAPCD1, SARAF, SARNP, SAXO2, SAYSD1, SBSN, SCAMP1, SCFD1, SCFD2, SCN11A, SCN2A, SCN7A, SCN8A, SCO1, SCOC, SCUBE1, SCUBE3, SDC2, SDE2, SDF2, SDHA, SDS, SEC16B, SEC22C, SEC24C, SEC31A, SELENOF, SELENOO, SELL, SELP, SEMA4G, SEMA6A, SENP6, SENP8, SERINC4, SERPINC1, SERTAD1, SESN1, SETD1B, SETD3, SETD4, SETD6, SFSWAP, SFT2D3, SFXN2, SFXN5, SH2D6, SH3BGRL2, SH3GLB2, SH3PXD2B, SHC2, SHD, SHISA4, SHISAL1, SHOX2, SHQ1, SHROOM3, SHROOM4, SIGIRR, SIRAL2, SIRPA, SIT1, SKIC3, SKIC8, SKIL, SKP1, SLA2, SLAIN2, SLAMF6, SLC13A4, SLC16A1, SLC16A4, SLC16A6, SLC17A5, SLC25A1, SLC25A22, SLC25A28, SLC25A30, SLC25A4, SLC25A45, SLC29A1, SLC2A3, SLC2A9, SLC30A5, SLC35A4, SLC35B2, SLC35B3, SLC35E3, SLC37A1, SLC38A10, SLC38A2, SLC38A5, SLC39A5, SLC41A2, SLC44A1, SLC45A2, SLC45A4, SLC4A1AP, SLC5A3, SLC68A1, SLC6A20, SLC71A1, SLC7A4, SLC7A6, SLC9A5, SLC9B1, SLCO1C1, SLIRP, SLITRK4, SMAD9, SMAP1, SMC1A, SMG6, SMIM13, SMIM14, SMIM32, SMN2, SMNDC1, SMOC2, SMU1, SMURF1, SMYD3, SNAP47, SNAPC2, SNCA, SNN, SNPH, SNRPB, SNRPN, SNU13, SNX13, SNX15, SNX16, SNX18, SNX19, SNX25, SOD2, SOHLH1, SORBS2, SOX12, SOX13, SOX6, SOX9, SP1, SP7, SPAG7, SPDYA, SPG11, SPG21, SPHK1, SPHK2, SPIB, SPIDR, SPIRE1, SPIRE2, SPNS2, SPOCD1, SPOPL, SPPL2A, SPR, SPRTN, SPSB3, SPTB, SQOR, SRC, SREK1, SRL, SRSF1, SRSF12, SRSF9, SSR3, SSX2IP, ST13, ST3GAL2, ST3GAL5, ST3GAL6, ST6GAL1, ST8SIA4, STAC2, STAM2, STAR, STAT3, STAT6, STC1, STIM1, STK17B, STK33, STRBP, STS, STX11, STX16, STXBP3, STYXL1, SUCLG1, SUGP1, SULT1B1, SUMO3, SUPT3H, SURF4, SUSD1, SUSD2, SUV39H1, SVEP1, SWI5, SYCE1L, SYCE2, SYCP1, SYCP2, SYNE3, SYNGAP1, SYNPO, SYPL1, SYS1, SYT11, SYT17, SYT2, SYT9, SYTL3, TAC4, TACR2, TADA3, TAF13, TAF1A, TAF5L, TAF7, TAFA5, TAGAP, TANK, TAP1, TAPT1, TASP1, TAX1BP1, TBC1D20, TBCA, TBCK, TBL1X, TBL1XR1, TBPL1, TBXA2R, TCAIM, TCF25, TCF3, TCF7, TCHP, TCN2, TCP1, TCP11L2, TDRD3, TEDC1, TEDC2, TEFM, TEK, TEN1, TENM1, TENT4A, TEP1, TERF2IP, TESPA1, TET3, TF, TFCP2, TFDP2, TFG, TFPI, TG, TGDS, TGFB2, TGFBR3L, TGM2, THAP11, THAP12, THEMIS2, THOP1, THSD7A, TIAM2, TICRR, TIGAR, TIGD2, TIGIT, TIMM10, TIMM21, TIMM23, TIMM9, TIMP2, TIRAP, TK2, TKTL2, TLE2, TLE5, TLNRD1, TMC6, TMCC2, TMCO6, TMED4, TMED6, TMED9, TMEFF2, TMEM131, TMEM143, TMEM145, TMEM156, TMEM170A, TMEM175, TMEM186, TMEM198, TMEM204, TMEM222, TMEM229B, TMEM248, TMEM250, TMEM255A, TMEM256, TMEM266, TMEM35A, TMEM35B, TMEM41A, TMEM41B, TMEM47, TMEM67, TMEM71, TMEM82, TMEM86B, TMEM8B, TMEM94, TMEM9B, TMIGD3, TNC, TNFAIP6, TNFRSF13C, TNFRSF17, TNFRSF8, TNFSF9, TNIP2, TNK1, TNNT2, TNPO1, TNPO3, TNRC18, TOB1, TOMM20L, TOMM40L, TOP3B, TOR3A, TP53INP1, TP53INP2, TPCN2, TPD52, TPGS2, TPRG1, TPST2, TPT1, TRAF3, TRAF3IP2, TRAF6, TRAM2, TRDMT1, TRERF1, TRIB1, TRIM23, TRIM3, TRIM41, TRIM59, TRIP10, TRIP11, TRMT112, TRMT2B, TRMT44, TRMT61B, TRNT1, TRPA1, TRUB2, TSEN34, TSG101, TSGA10, TSN, TSPAN7, TSR3, TTC3, TTC38, TTI1, TTLL5, TTYH1, TUBB3, TUBD1, TUBG2, TUBGCP5, TUBGCP6, TUSC1, TXNDC9, TYK2, TYMS, UAP1, UBA52, UBAC2, UBALD2, UBAP1, UBE2E1, UBE2E2, UBE2H, UBE2J1, UBE2V2, UBE2Z, UBE3B, UBE3D, UBL4A, UBL5, UBP1, UBQLN4, UBXN1, UBXN10, UBXN11, UBXN2B, UCHL1, UCMA, UFD1, UGDH, UPF2, UPF3B, UPK1A, UPP1, UQCRC2, UQCRH, USF1, USO1, USP12, USP14, USP37, USP48, USP53, USP8, USPL1, UTP25, UTP4, UVRAG, VAPA, VAT1L, VCP, VCPIP1, VDAC1, VGF, VGLL3, VMP1, VNN2, VPS18, VPS33B, VPS37B, VPS37C, VPS52, VPS8, VSIG2, VTI1B, VWA1, VXN, WAPL, WASHC4, WASHC5, WDFY1, WDR17, WDR18, WDR27, WDR3, WDR35, WDR47, WDR59, WDR74, WDR81, WDR87, WFDC1, WFDC3, WHR1, WHRN, WIF1, WIPF1, WNT5B, WNT9A, XDH, XKR5, XPC, XPO6, XRCC2, YAF2, YIPF1, YKT6, YTHDC1, ZAN, ZAP70, ZBTB14, ZBTB26, ZBTB40, ZBTB6, ZC3H12A, ZC3H13, ZC3H15, ZC3H18, ZC3H4, ZC3HAV1L, ZC4H2, ZCCHC3, ZDHHC13, ZDHHC14, ZDHHC2, ZDHHC21, ZDHHC6, ZDHHC9, ZFHX4, ZFP36, ZFP62, ZFP64, ZFP90, ZFPL1, ZFYVE27, ZGRF1, ZMIZ1, ZMIZ2, ZMYM3, ZMYND19, ZNF16, ZNF18, ZNF2, ZNF205, ZNF215, ZNF239, ZNF266, ZNF268, ZNF33B, ZNF34, ZNF35, ZNF414, ZNF518A, ZNF536, ZNF579, ZNF580, ZNF596, ZNF609, ZNF623, ZNF628, ZNF641, ZNF653, ZNF664, ZNF687, ZNF689, ZNF703, ZNF713, ZNF729, ZNF771, ZNF783, ZNF784, ZNF800, ZNF814, ZNF830, ZNF853, ZNF891, ZNFX1, ZNHIT2, ZPR1, ZSCAN16, ZSWIM1, ZSWIM7, ZXDC, ZZZ3
Column: Table3.xlsx-Brown-Gene

Genes (1446): AAK1, ABCB7, ABCF3, ABHD12, ABHD12B, ABHD3, ABHD8, ABL2, ABLIM1, ABO, ACAD10, ACBD5, ACER1, ACSBG1, ACSL5, ACTB, ACTG1, ACTR2, ACTR3, ACTRT3, ACVR1B, ACVRL1, ADAM19, ADAMTS15, ADAMTS18, ADAMTS6, ADAT1, ADCY10, ADCY5, ADCYAP1R1, ADGRF3, ADGRG1, ADGRG6, ADGRL4, ADRA1D, ADSL, AFAP1L1, AFF1, AFMID, AHCY, AHSA1, AKAIN1, AKAP9, AKNAD1, AKTIP, ALG10, ALG2, AMER1, AMIGO2, AMPH, ANG, ANKHD1, ANKIB1, ANKLE2, ANKRD29, ANKRD37, ANKRD63, ANLN, ANP32E, ANTXR1, ANXA7, ANXA9, AP1B1, APBB1IP, APC, APH1B, APOBEC2, APOBR, APOOL, APP, APRT, ARAP1, ARC, ARF6, ARHGAP11A, ARHGAP12, ARHGAP25, ARHGAP26, ARHGAP29, ARHGAP4, ARHGAP45, ARHGAP5, ARHGDIB, ARHGEF10, ARHGEF39, ARHGEF9, ARID4A, ARL13B, ARL16, ARMCX1, ARPC2, ARPC4, ARPC5, ARRB2, ARRDC3, ARSB, ARSI, ARSK, ASAP2, ASB1, ASCC3, ASF1B, ASMTL, ASPNAT, ATE1, ATG13, ATG9A, ATIC, ATL2, ATOSB, ATP11A, ATP11B, ATP2A2, ATP6AP2, ATP6V0B, ATP6V0D1, ATP6V1B2, ATP6V1E1, ATP6V1H, ATRIP, AURKA, AURKAIP1, AXL, B3GALNT1, B3GALT6, B3GNT7, B4GALT5, B9D1, B9D2, BAG4, BAK1, BANK1, BANP, BATF3, BBOF1, BCDIN3D, BCL2A1, BEST4, BHLHA15, BHLHE40, BICDL1, BIRC5, BLVRB, BMAL1, BMP5, BMP6, BMP7, BNC2, BNIP1, BNIPL, BOLA2B, BPTF, BRAF, BRD3, BRD9, BSCL2, BST1, BTNL9, BUB1, BUB1B, C1QTNF6, C1R, C2CD4C, CAB39, CABCOCO1, CABLES1, CACFD1, CADM1, CADM4, CALCOCO1, CALHM2, CALHM6, CAMK2A, CAPG, CAPN15, CAPN8, CARD9, CARNS1, CASK, CASP6, CASS4, CAST, CATSPER2, CAVIN3, CCDC121, CCDC146, CCDC174, CCDC191, CCDC194, CCDC71, CCDC73, CCL14, CCL3, CCM2L, CCNA2, CCNB1, CCNC, CCNJ, CCNJL, CCR10, CCRL2, CCT7, CD164L2, CD1B, CD200R1L, CD27, CD2BP2, CD5, CD63, CD86, CDC123, CDC26, CDC42, CDCA7L, CDH5, CDH6, CDHR5, CDK1, CDK5RAP1, CDK6, CDK7, CDKAL1, CDKN2B, CDS1, CDT1, CDYL, CEBPE, CEMIP2, CEND1, CENPE, CENPF, CENPV, CEP112, CEP120, CEP350, CEP55, CEP70, CEP83, CERKL, CES3, CFAP119, CFAP46, CFAP70, CGGBP1, CHFR, CHID1, CHORDC1, CHRD, CHRNA1, CHRNE, CHST8, CIAO2B, CIB1, CIMIP2B, CIP2A, CIPC, CISD2, CISD3, CKAP2L, CLEC4E, CLEC4G, CLEC5A, CLGN, CLIC1, CLK2, CLK4, CLN3, CLN5, CLN8, CLOCK, CLPTM1L, CLTB, CLTRN, CMAS, CMC2, CMTM3, CNBP, CNN1, CNNM2, CNOT6, CNOT9, CNTD1, COL22A1, COLEC10, COMMD3, COMMD4, COMTD1, COPE, COQ2, CORO1B, COTL1, COX7A2, CPAMD8, CPD, CPM, CPNE1, CRADD, CRBN, CREB3L3, CREBRF, CREG2, CRHR2, CSF1, CSF2RA, CSKMT, CST7, CTCF, CTSB, CTSC, CTSK, CTTN, CUEDC1, CUTA, CWC27, CXCR2, CXCR3, CYBA, CYBC1, CYC1, CYP2R1, CYP2S1, CYP2U1, CYP46A1, CYP7B1, CYREN, CYSRT1, DBF4, DBNL, DBP, DCBLD1, DCK, DCLK2, DCLRE1A, DCP1B, DCTN3, DDX25, DDX27, DDX28, DDX59, DENND5B, DHRS12, DHRS3, DHX58, DIP2C, DKK2, DLX3, DMAC1, DMWD, DNAAF6, DNAJA4, DNAJC30, DNAJC5, DNASE2, DOCK11, DOP1B, DOT1L, DPCD, DPP3, DPP7, DRAP1, DTWD2, DUT, DYNC1I1, DYNLT5, E2F1, E2F4, E2F6, E2F8, EAF2, EBNA1BP2, ECI2, ECM1, EDEM1, EFCAB14, EFEMP1, EFHB, EFHC1, EFHD1, EFHD2, EGFR, EIF2AK4, EIF4A1, EIF4E3, EMC6, EMC8, EMP3, ENDOG, ENHO, ENO1, ENPP4, ENTPD7, EPB41L4A, EPC2, EPHA7, EPHB3, EPN1, EPS15, ERBB3, ERCC6L, ETHE1, EXO5, EXOSC5, EXOSC8, EXTL3, EYA3, F11, F11R, F2RL3, F3, FAAP100, FADD, FADS2, FADS6, FAIM2, FAM110C, FAM117B, FAM149B1, FAM168A, FAM20A, FAM20C, FAM216A, FAM3B, FAM50A, FAM78A, FAM8A1, FANK1, FARP1, FBXO17, FBXO34, FBXO36, FBXO7, FBXW8, FBXW9, FCAR, FCER1G, FCGBP, FCN1, FER1L5, FERMT3, FES, FGD4, FGD5, FGR, FH, FHIP2A, FHL3, FILIP1, FLI1, FLRT1, FLVCR1, FNDC10, FNIP1, FNIP2, FOXN3, FOXO4, FSTL1, FTH1, FUNDC1, FUT1, G6PC1, GAB2, GABARAPL2, GADD45B, GALNS, GALNT4, GAMT, GAPDH, GARRE1, GAS2L1, GATD1, GCH1, GCHFR, GDE1, GDF10, GDF11, GDI1, GEMIN4, GFRA3, GGA2, GGACT, GGCT, GGT1, GHDC, GIMAP4, GINS2, GJA1, GK5, GLDN, GLMP, GM2A, GMIP, GMPR2, GNB1L, GNB2, GNPTAB, GNPTG, GNS, GOLPH3L, GPATCH11, GPD1L, GPM6B, GPR146, GPR153, GPR162, GPR20, GPR65, GPX1, GRAP, GRID1, GSAP, GSE1, GSTK1, GTF2B, GTF3C3, GYS1, H2AX, H2AZ2, HACD1, HACD3, HAVCR2, HCN2, HCST, HEATR3, HEATR5B, HEATR6, HELLS, HERC2, HHAT, HIVEP2, HIVEP3, HJURP, HMGA1, HMOX1, HNRNPAB, HNRNPR, HNRNPUL1, HOMEZ, HOXB4, HPRT1, HPS3, HPS6, HR, HRCT1, HS3ST2, HSD11B1L, HSD11B2, HSD17B12, HSD17B7, HSD3B7, HSH2D, HSPA5, HTRA1, HTT, HVCN1, HYI, IARS1, ICA1, ICAM3, IDNK, IFI27L2, IFNLR1, IFRD2, IGFLR1, IGSF10, IKZF3, IL36R, IL4I1, IL6ST, INO80, INPP5D, INSIG2, IPMK, IPO11, IRS1, ISCA2, ITFG2, ITIH2, JADE1, JAKMIP2, JAML, JMJD6, KAT2A, KAT6A, KAZN, KCNH4, KCNJ11, KCNK13, KCNN4, KCTD11, KCTD12, KDM3B, KDM4C, KDM6B, KHDC4, KHDRBS1, KHDRBS3, KIAA0319L, KIAA0408, KIAA0825, KIAA0930, KIAA1549, KIAA2013, KIF11, KIF15, KIF1B, KIF2C, KIF4A, KLF16, KLHL18, KLHL2, KLHL24, KLHL33, KLHL5, KLK1, KLK10, KMT2A, KNL1, KNSTRN, KPNA2, KREMEN2, KRT79, KYNU, LAIR1, LAMTOR5, LARP1, LAX1, LCMT2, LCNL1, LDHA, LEMD2, LGALS8, LGMN, LIMCH1, LIMD1, LIN37, LMF1, LMLN, LMTK3, LOXL4, LPAR2, LPAR5, LPCAT1, LPGAT1, LPIN1, LPIN3, LRCH1, LRP6, LRRC36, LRRC40, LRRC74B, LRRC8D, LRRFIP2, LRRK1, LSG1, LSM7, LUM, LY96, LYNX1, LYPD5, LYPLA2, LYRM1, MACF1, MACROD2, MAFB, MAGI1, MAGOH, MAN1A2, MANF, MAP2K3, MAP2K4, MAP2K6, MAP3K1, MAP3K21, MAP4K2, MAP4K3, MAP7, MAPKAPK3, MARK3, MAST1, MAT2B, MB21D2, MBP, MBTD1, MCL1, MCM8, MCPH1, MCTS1, MDC1, MEAF6, MED1, MED11, MED9, MELK, MEN1, MEOX2, METTL13, METTL17, METTL23, MFAP4, MFSD12, MGAT2, MGAT4A, MGAT5B, MGLL, MGRN1, MICU2, MIDN, MIX23, MKNK1, MLH1, MLLT10, MLXIPL, MMP9, MMS19, MOCOS, MOSPD3, MPDU1, MPRIP, MPZL1, MRE11, MRM3, MRPL12, MRPL27, MRPL28, MRPL30, MRPL34, MRPL42, MRPS25, MRPS31, MRTO4, MSL2, MSR1, MTBP, MTMR4, MTMR6, MTPAP, MTSS1, MVK, MVP, MXD3, MYBPH, MYCL, MYH15, MYH3, MYH7B, MYL12B, MYO16, MYO18A, MYO1F, MYO6, MYZAP, MZB1, N4BP2, NAA10, NAA25, NACAD, NAIF1, NAMPT, NARS1, NBDY, NCAPG, NCEH1, NCKAP1, NCKAP1L, NCKIPSD, NCLN, NCOA3, NDC80, NDUFA11, NDUFA7, NDUFB5, NECTIN3, NEK1, NEK2, NEK7, NEU3, NEURL2, NEXMIF, NFXL1, NKAIN1, NKD1, NKG7, NLGN2, NLK, NLRC4, NLRP5, NME1, NME7, NOA1, NONO, NOP58, NOTCH2, NPL, NPR3, NPY5R, NR1D2, NR2C2, NR2E1, NRAS, NRCAM, NRN1, NRTN, NSMCE3, NT5DC2, NTMT1, NUDT19, NUDT21, NUDT6, NUP153, NUP188, NUP205, NUP50, NUS1, NXPH4, OCIAD1, ODAD3, OGFR, OGFRL1, OLR1, OMP, ORAI2, ORC1, ORC6, ORMDL1, ORMDL2, OSBPL8, OSGIN2, OSTC, OTUD7B, OTULIN, OXSM, OXSR1, P2RY13, P3H4, PA2G4, PABPC4, PACRGL, PADI2, PAK1IP1, PAK3, PALLD, PALMD, PAN2, PAPSS2, PAQR4, PAQR7, PARN, PAX8, PBK, PBX4, PCBP3, PCDH18, PCGF5, PCLAF, PCMTD1, PCNT, PDCD1, PDCD2, PDE2A, PDE4A, PDE5A, PDE6A, PDE7A, PDE8B, PDK2, PDLIM2, PDS5B, PEG3, PER1, PER2, PEX1, PEX7, PFDN5, PFKFB4, PGA5, PGPEP1, PHACTR1, PHC2, PHOSPHO2, PI16, PI4K2A, PIGC, PIGL, PIGN, PIGQ, PIKFYVE, PITHD1, PITPNC1, PLA1A, PLA2G4A, PLA2G7, PLAGL1, PLEKHG5, PLEKHM2, PLEKHO2, PLIN2, PLPP4, PLS3, PMM1, PNPLA8, PNPO, POC1A, POC1B, PODXL2, POLM, POLR2A, POLR2F, POLR2I, POLR3A, POLR3B, POLR3E, POLR3F, POLRMT, PON3, POP1, POU2AF1, POU2F1, POU2F3, POU3F1, PPIG, PPIL1, PPM1H, PPP4C, PPP4R3A, PPP6C, PRCP, PRDM5, PRELID1, PREX1, PRF1, PRKAG3, PRND, PRPS2, PRR13, PRR5, PSAP, PSD, PSD3, PSMD4, PSME1, PSTK, PSTPIP1, PTBP3, PTCD3, PTCH2, PTGIR, PTGR1, PTN, PTPN12, PTPN18, PTPN2, PTPN6, PTPRA, PTPRE, PTPRJ, PTRHD1, PTTG1, PURB, PWP2, PYCR2, QSOX1, QSOX2, R3HCC1, RAB17, RAB1A, RAB2B, RAB32, RAB37, RAB3GAP1, RAB42, RAB5IF, RAB6A, RAB7A, RABL6, RACGAP1, RAD17, RAD54L, RANGRF, RAPGEF2, RAPGEF4, RAPGEFL1, RAPH1, RARS2, RASL10A, RBL1, RBM25, RBM28, RBM38, RBM45, RBMS2, RBP4, RBPJ, RBPMS, RCN3, RDM1, RELCH, RELT, REPS2, RERG, RETN, REV1, REXO4, RGS1, RGS10, RGSL1, RHBDF2, RHOBTB2, RHOU, RNASEH2B, RNASEH2C, RND2, RNF111, RNF130, RNF144A, RNF181, RNF214, RNF223, RNF32, RNF39, RNH1, RNPEP, RO60, ROBO3, RPA1, RPGRIP1, RPL13, RPL14, RPL18A, RPL19, RPL21, RPL22, RPL23, RPL24, RPL29, RPL30, RPL31, RPL32, RPL35, RPL36, RPL36A, RPL38, RPL6, RPL7A, RPS10, RPS11, RPS12, RPS15, RPS18, RPS19, RPS19BP1, RPS20, RPS21, RPS24, RPS25, RPS27, RPS27L, RPS28, RPS3, RPS5, RPS6, RPS6KA4, RPS8, RSAD2, RSF1, RSL1D1, RUNX1, RYK, S1PR1, SAMD1, SAMD15, SAMD3, SAP130, SAR1B, SAT2, SATB2, SAV1, SCAF8, SCAMP3, SCAMP4, SCARA5, SCIMP, SCRG1, SCRIB, SDC3, SDC4, SDCBP, SEC24D, SEC61B, SEC63, SECISBP2L, SELENOK, SELPLG, SEM1, SEMA3F, SEMA4B, SEMA7A, SENP2, SERPINF1, SETBP1, SETD7, SETDB1, SF3B3, SFMBT2, SFR1, SFRP4, SFXN4, SGF29, SGO1, SH2D1B, SH3BGRL, SH3BGRL3, SH3BP2, SH3GL1, SHANK2, SHLD1, SHPK, SIGLEC11, SIGLEC5, SIRPB2, SKA2, SLA, SLAMF7, SLC12A6, SLC16A11, SLC16A12, SLC22A5, SLC23A3, SLC25A13, SLC25A27, SLC25A46, SLC25A5, SLC26A7, SLC27A1, SLC2A4, SLC34A3, SLC35C1, SLC35D2, SLC35E4, SLC38A1, SLC38A12, SLC38A6, SLC38A7, SLC39A3, SLC39A6, SLC41A3, SLC43A3, SLC44A3, SLC5A6, SLC61A1, SLC66A1, SLC6A14, SLC6A2, SLC7A5, SLC9A1, SLC9A6, SLC9A7, SLF2, SLITRK6, SLK, SMARCA4, SMARCD2, SMCO1, SMIM15, SMIM19, SMPDL3A, SNAP25, SNAPIN, SNRNP25, SNRPD2, SNX2, SNX4, SOAT1, SOCS6, SORCS2, SOS1, SP100, SP3, SPARCL1, SPATA20, SPATA6L, SPC24, SPDL1, SPEF2, SPI1, SPNS1, SPOCK2, SPON2, SPP1, SPRYD3, SPSB2, SRF, SRGAP3, SRI, SRPK2, SRPX2, SRRD, SRXN1, SSUH2, ST7, ST7L, ST8SIA5, STAC, STAP1, STARD3NL, STARD7, STING1, STK11, STKLD1, STOX2, STRN3, STX1A, STXBP2, STXBP5, SUFU, SURF2, SYAP1, SYF2, SYN2, SYNJ2, TAB2, TAF1, TAGLN2, TATDN1, TBC1D10C, TBC1D14, TBC1D19, TBCE, TBCEL, TBX18, TCAF2, TCF15, TCF19, TCTA, TCTN3, TDP2, TFAP2B, TFB1M, TFE3, TFEC, TGFBI, TGM3, TGS1, THAP8, THBS1, THBS2, THEM4, THOC1, THY1, TIAM1, TICAM1, TIGD4, TIMM29, TIMP4, TINAGL1, TJAP1, TJP2, TLE4, TLK2, TLR6, TLR9, TM4SF5, TMA7, TMEM100, TMEM101, TMEM140, TMEM160, TMEM165, TMEM169, TMEM179B, TMEM187, TMEM200A, TMEM218, TMEM232, TMEM234, TMEM237, TMEM263, TMEM39A, TMEM43, TMEM52, TMEM53, TMEM54, TMEM63A, TMOD2, TMSB4X, TMTC4, TNF, TNFRSF18, TNFSF4, TNKS, TNS1, TNXB, TOE1, TOPBP1, TOR1A, TOX2, TP53I3, TP53RK, TPM4, TPO, TPPP, TRADD, TRAIP, TRAM1, TRAM1L1, TRAPPC4, TRAPPC6B, TREML2, TRIM33, TRIM37, TRIM62, TRIT1, TRMO, TRPC1, TRPM2, TRPV2, TRPV4, TSC22D1, TSNARE1, TSPAN16, TSPAN17, TSPAN18, TTC33, TTC39A, TTC7A, TTC9, TTLL11, TTLL4, TTN, TTPAL, TUBB4B, TUBB6, TUBGCP4, TUFM, TUT1, TUT4, TWF1, TXLNA, TXNDC11, TXNRD1, TXNRD2, TYROBP, TYW2, UACA, UBAC1, UBAP1L, UBE2B, UBE2I, UBE2N, UBE2O, UBE2QL1, UBE2R2, UBE2S, UBLCP1, UBN2, UBR7, UBTD1, UBXN8, UGGT1, UIMC1, UNC5C, UNKL, UQCR11, URI1, USP1, USP16, USP2, USP33, UTP3, UXT, VANGL2, VDAC2, WAS, WASF1, WASF3, WDFY4, WDR1, WDR33, WDR46, WDR77, WDR89, WDR91, WIZ, WLS, WNT2B, XBP1, XKR8, XPNPEP3, XTBD1, XXYLT1, XYLB, XYLT2, YIF1A, YWHAZ, ZBED5, ZBED8L, ZBTB2, ZBTB35, ZBTB39, ZBTB42, ZBTB43, ZBTB44, ZBTB7C, ZC3H12C, ZC3H6, ZCWPW1, ZDHHC18, ZDHHC20, ZEB2, ZFC3H1, ZFP30, ZFP69, ZFYVE16, ZHX2, ZKSCAN8, ZMYM1, ZMYM2, ZMYM4, ZMYM5, ZMYND8, ZNF132, ZNF143, ZNF296, ZNF345, ZNF383, ZNF394, ZNF398, ZNF444, ZNF451, ZNF470, ZNF484, ZNF503, ZNF516, ZNF518B, ZNF543, ZNF575, ZNF638, ZNF655, ZNF684, ZNF691, ZNF697, ZNF70, ZNF706, ZNF775, ZSCAN31, ZSWIM6, ZYX
Column: Table3.xlsx-Green-Gene

Genes (20): BHLHE40, BRD4, BTK, CCR2, CKAP2L, DAG1, DGAT1, EIF4E, FASN, GPAT3, H2AZ1, HNRNPAB, HSP90B1, LIPE, NFATC1, PNPLA2, PPARG, SPP1, TGFB1, XBP1
Column: Table6.xlsx-SCK_VAT_x_NK_VAT-Upstream_Regulator

Genes (86): AKT1, ANGPT2, APOE, BACH1, BMP6, BRAF, BRD4, CAB39L, CD28, CD3E, CD44, CDKN1A, CEBPB, CHEK2, CITED2, CKAP2L, CNTF, CSF1, DDX3X, DYRK1A, E2F3, EIF4E, ELL2, ERG, ETV2, FBXW7, FLCN, FN1, FOXM1, FOXO1, GABARAP, HERC2, HOXA10, HOXA3, HSF2, IFITM1, IFRD1, IL10, IL33, INSR, ITGB1BP1, ITPR2, JAG2, KDM5A, KLF4, KRAS, LDHB, LIN9, MFSD2A, MITF, MTOR, MXD1, MYBL2, NR4A1, NREP, PAK2, PCLAF, PDE8A, PLA2R1, PML, PROM1, PTGER2, PTN, QKI, RABL6, RBL2, RICTOR, SAFB2, SCAP, SH3TC2, SIGLEC8, SIRT6, SLC15A4, SOX10, SREBF1, SREBF2, STK11, TBX21, TCOF1, TFEB, TOB1, TP53, TRPS1, TSC2, XBP1, ZBTB7B
Column: Table6.xlsx-SCK_VAT_x_SCK_SAT-Upstream_Regulator

Paper: PMC12212114 (part 2 of 3)
